Paper: PMC9425041
Source: Rummagene, which extracts columns of genes from supplementary tables. Genes are given as human symbols even where the study used another organism, and not in the table's order.

Column: main.nxml--Antibodies
Caption: were purchased from Qiagen (Germantown, MD) (Table 2). The antibodies used are listed in **Table 3**  List of AntibodiesAANATARNTLB-actinCD206CD31CD80CK19CLOCKCollagen 1CREB (ser133)(87G3)phospho-CREB total-CRY1DesminF4/80GAPDH-HRP (conjugated)HNF4AiNOSIRF5Maspin (T50)MT1P16PCNAPER1pPKAVEGFA
Genes (14): AANAT, BMAL1, CD80, CDKN2A, CLOCK, CRY1, HNF4A, IRF5, KRT19, MRC1, PCNA, PECAM1, PER1, VEGFA
